Paper: PMC12844634
Gene lists read by software from the paper's tables and supplementary files (Rummagene). Names were converted to human gene symbols, whatever the organism studied; row order is not kept.

Column: pharmaceutics-18-00083.nxml-Table_3-Scaffolds_Code; pharmaceutics-18-00083.nxml-Table_4-Formula_Code
Genes (6): ATP5PF F2 F3 F5 F7 F8
